Paper: PMC8693005
Gene lists read by software from the paper's tables and supplementary files (Rummagene). Names were converted to human gene symbols, whatever the organism studied; row order is not kept.

Column: main.nxml--Transcription_factors
Caption: (H) Venn diagrams were used to highlight Tfh-associated genes (**Table 2**)  Selected genes involved in Tfh cell biologyIL7RMKI67CD38CD44CD69
Genes (7): MAF, BCL6, LEF1, IRF4, ASB2, BATF, TOX2

Column: main.nxml--Functionality
Caption: (H) Venn diagrams were used to highlight Tfh-associated genes (**Table 2**)  Selected genes involved in Tfh cell biologyIL7RMKI67CD38CD44CD69
Genes (6): KLF2, PRKD2, PRDM1, BACH2, ID2, FOXO1

Column: main.nxml--Positioning
Caption: (H) Venn diagrams were used to highlight Tfh-associated genes (**Table 2**)  Selected genes involved in Tfh cell biologyIL7RMKI67CD38CD44CD69
Genes (8): IL13, IL10, IL4, CXCL13, IL2, IFNG, IL21, TNF

Column: main.nxml--Activation
Caption: (H) Venn diagrams were used to highlight Tfh-associated genes (**Table 2**)  Selected genes involved in Tfh cell biologyIL7RMKI67CD38CD44CD69
Genes (6): CD28, CD40LG, CTLA4, CD27, ICOS, SLAMF1

Column: main.nxml--Signaling
Caption: (H) Venn diagrams were used to highlight Tfh-associated genes (**Table 2**)  Selected genes involved in Tfh cell biologyIL7RMKI67CD38CD44CD69
Genes (7): PDCD1, BTLA, IL1R1, IL6R, IL2RA, FAS, IL1R2

Column: main.nxml--Unnamed_6
Caption: (H) Venn diagrams were used to highlight Tfh-associated genes (**Table 2**)  Selected genes involved in Tfh cell biologyIL7RMKI67CD38CD44CD69
Genes (7): CCR5, CCR7, CXCR5, CCR6, CXCR4, CXCR3, S1PR1

Column: main.nxml--Unnamed_7
Caption: (H) Venn diagrams were used to highlight Tfh-associated genes (**Table 2**)  Selected genes involved in Tfh cell biologyIL7RMKI67CD38CD44CD69
Genes (5): CD69, CD38, CD44, IL7R, MKI67
